Paper: PMC8998012
Source: Rummagene, which extracts columns of genes from supplementary tables. Genes are given as human symbols even where the study used another organism, and not in the table's order.

Column: cells-11-01149.nxml--Targets_Pathway
Caption: the proliferation, migration, invasion, and EMT in cervical cancer via the Wnt signaling pathway (**Table 1**)  Role and mechanisms of lncRNAs in cervical cancer (Papers published Since March 2021)STC2VEGF-CVimentin/EMTSOX9MAPKAP1CREB1ZEB1ATP1B2, cGMP-PKGZFP36, p53, notch signaling, p53RCN2ACTN4-mediated WntCOL1A1SLS12ASBST2METTL3, LSD1/p21LIMK1TIMP3/VEGFAAXIN2, WntWntPTEN/PI3KBTN3A1FTO, Wnt, FZDSOS1FRRS1PTENLOXL2, PI3K/AktHYOU1PAK2CDK6HOXB3PDK4CTNNB1, Wnt signalingcell cycle, p53 pathwayVEGFABAZ2AESR1CUL2, MAPKFOXD1TWIST, STC1ENC1, MEK/ERK pathwayCCNE1MAT2ARSPO1STC1CEBPBFGFR1LDHAIDH2/HIF1aIGF1R, E-cadherincyclinD2RPL34HIF1aYAP1SOX4UCK2, WntSEMA4CRSPO4PTP4A1SPL1/PIK3AP1KLF6
Genes (36): MAPKAP1 STC2 SOX9 SOS1 CREB1 KLF6 PTP4A1 RSPO1 PAK2 LIMK1 BST2 RPL34 BTN3A1 ESR1 CEBPB YAP1 MAT2A RSPO4 CDK6 ZEB1 COL1A1 HYOU1 STC1 BAZ2A LDHA FOXD1 HOXB3 PTEN PDK4 FGFR1 SEMA4C FRRS1 RCN2 VEGFA CCNE1 SOX4
